Paper: PMC6442509
Gene lists read by software from the paper's tables and supplementary files (Rummagene). Names were converted to human gene symbols, whatever the organism studied; row order is not kept.

Column: jco-13-147_Suppl.docx-2-Unnamed_0
Caption: Click here for additional data file
Genes (8): C12orf57, C2, C3, C4A, C5, C6, C7, C9
